Paper: PMC4162620
Source: Rummagene, which extracts columns of genes from supplementary tables. Genes are given as human symbols even where the study used another organism, and not in the table's order.

Column: pone.0107550.pdf-1-Gene
Genes (18): ALB, AMBP, AMY1A, AMY2A, AZGP1, CALB1, CD59, CDH1, F2, GC, GM2A, HSPG2, ITIH4, KNG1, MASP2, ORM1, SERPINB1, UMOD
